Paper: PMC10832122
Gene lists read by software from the paper's tables and supplementary files (Rummagene). Names were converted to human gene symbols, whatever the organism studied; row order is not kept.

Column: 13059_2024_Article_3171.nxml-Table_1-Gene
Genes (56): HOXA13, ZIC2, FXN, ATXN7, THAP11, RFC1, ARX, DMPK, MARCHF6, XYLT1, YEATS2, CNBP, TBX1, NOTCH2NLC, SAMD12, FMR1, DAB1, RAPGEF2, CSTB, TCF4, DIP2B, BEAN1, ATXN10, TNRC6A, ATXN2, AR, PPP2R2B, COMP, GIPC1, FGF14, PABPN1, GLS, RILPL1, FOXL2, PRDM12, ZNF713, JPH3, LRP12, NIPA1, TBP, HOXD13, C9orf72, AFF3, SOX3, ATXN1, RUNX2, CBL, STARD7, ATXN3, ZIC3, ATN1, AFF2, CACNA1A, PHOX2B, HTT, NOP56
